Paper: PMC6477931
Source: Rummagene, which extracts columns of genes from supplementary tables. Genes are given as human symbols even where the study used another organism, and not in the table's order.

Column: nwy127_supplemental_file.doc-0-Gene
Caption: and the reference Chinese populations from phase 3 of the 1000 Genomes Project [43] (**Supplementary Fig. S1**)  Click here for additional data file
Genes (88): TBKBP1, NPHS1, ZNF565, PGAP3, SP100, SLC2A2, DPH1, SPATA21, FN1, HACD1, C7, RETSAT, C17orf58, UBN1, CIROZ, LRRK1, ENTREP3, AGRN, PPP1R12A, KCNG4, RIGI, PXDNL, PRXL2C, ELOVL7, SOS2, SNX19, ARSL, INPP5F, FBXL22, FBXO16, ENPP2, PDE4DIP, C2CD4C, USP24, CDH15, ZNF189, FASN, ERLEC1, CSGALNACT1, ZNF638, APOE, EEA1, CCT6A, PIKFYVE, ANXA7, UMOD, KAZN, TLN2, PON1, GPR15LG, ADCY10, DDX24, FDX2, CBL, TXNDC15, ABCA8, ALDOB, DOCK5, OR5B17, BCL9, GDPD3, PIGT, MMEL1, MTMR6, HAL, TEKT2, BRSK1, ACAA1, ITPRID2, AGTPBP1, MFGE8, MYL7, FAH, RPGRIP1, ZNF700, PLEKHA4, MMP8, EML5, ANKRD9, NEB, PLPP6, TEX15, AGO4, ALG1L2, BCAR3, TPCN2, PMEL, JMJD7-PLA2G4B

Column: nwy127_supplemental_file.doc-3-Gene
Caption: and the reference Chinese populations from phase 3 of the 1000 Genomes Project [43] (**Supplementary Fig. S1**)  Click here for additional data file
Genes (20): C8B, C7, C1QC, C5, CFP, CFD, CFHR4, C4BPA, C6, C1QB, C1QA, CFHR5, C4BPB, CFHR3, C3AR1, C2, C3, C1QBP, C8G, CR2
